Paper: PMC11887676
Gene lists read by software from the paper's tables and supplementary files (Rummagene). Names were converted to human gene symbols, whatever the organism studied; row order is not kept.

Column: MOL2-19-682-s004.xlsx-Table_S1-Tumor_Immune_cells_typing_at_MHC-I_and_MHC-II_loci
Genes (8): HLA-A HLA-B HLA-C HLA-DPA1 HLA-DPB1 HLA-DQA1 HLA-DQB1 HLA-DRB1
